Paper: PMC11698036
Gene lists read by software from the paper's tables and supplementary files (Rummagene). Names were converted to human gene symbols, whatever the organism studied; row order is not kept.

Column: joces-137-261705-TableS1.xlsx-Proteins-Gene
Genes (1527): BAG2 DHCR7 TRAFD1 TMEM120A HSPA4L DNPEP RANGAP1 TUBB EIF2S3 BCAM KLHDC7A HSP90AB1 NQO1 SLC25A10 PDXDC1 UBA5 PARL SLC25A4 HNRNPUL1 ZNHIT3 MRPL39 WDR3 TRMT1L TUBB2A CCT4 PTPN1 IPO8 TRPV4 PYCR2 HK2 KRT82 NMNAT1 PGRMC2 PRPF4 PDIA3 ABCF2 RPL10 CLUH FLII ARAF NCKAP1 POLR1G MAP2K7 PPP1CC ARFGAP2 LDHB RPL29 YIF1B SSB ARFGEF2 TMED7 DDX50 ATP5F1B CAV1 NUP88 ERGIC3 RPS15 RRAS RUFY2 GBF1 AFG3L2 DLST LIMA1 RPL5 TM7SF3 ZSWIM8 RFC3 CAPZB DPYSL2 EXOSC8 AP3M1 SH3BP4 SMC2 TSPAN6 ACTN4 NDUFS3 FBL BECN1 YME1L1 HUS1 XPOT CDC42BPB NSUN2 DSG1 MRPL17 YTHDF3 PLXNB2 PCNA MRPL11 FLVCR1 GANAB SACM1L GNAS CCN1 CARD6 ANKRD44 DIAPH1 PRDX2 ATXN2 GNB1 KIF2A ENTPD3 WDR77 HAX1 ILF3 SLC25A3 FKBP9 SLC3A2 RAP1B ALDH1A1 MRPS2 STT3A NACA EXOSC6 WDR90 CLIP2 TUBG1 BZW2 CIAO1 COBLL1 FLOT1 CYB5R3 RPL21 TMEM43 ATXN2L PSMC6 RPL13 KIAA1217 POLR2B SQSTM1 HNRNPDL PSMC5 RPN1 TNPO3 ZC3H18 PLOD1 CAVIN1 MRPL15 PRRC2C CLASP2 TPI1 CCT7 VDAC1 CDK20 MATR3 BCAP31 SLC30A7 NDUFB10 ST3GAL4 RPAP1 ASMTL ACSL3 CTPS1 PTGIS HNRNPD RPLP2 EGFR PSMB3 CTTNBP2 CXADR EMC2 DNAAF5 CIP2A REEP4 RPS5 CPT1A PDHX KHSRP TNS4 F2RL1 TM9SF1 LGALS3 DKC1 SNRPA ZNF326 GIGYF2 EEF2 TUBB6 RAB1A FLNC MLEC XPO5 ZMPSTE24 DST SFXN3 UBE2Q1 PPP6R3 ATAD3A HNRNPA2B1 NKRF HNRNPF RPL19 CCT3 FASTKD5 POLR2E EIF3F ARCN1 RBFOX2 HACD3 BAG4 IPO7 TPM3 TUBGCP6 SGPL1 CANT1 QARS1 NLRX1 TIMM50 NXF1 AIFM1 KANK2 PSMC1 TUBB1 ATG2B SERBP1 ANAPC5 IGF2BP1 LTV1 RAP2C MTCH1 PGRMC1 HSPA9 ATL2 ATP6V1B2 H2AC14 NSUN5 PLA2G4A BZW1 SRC BAG6 LLGL1 SPTLC2 OCIAD1 ATP5F1C PTRH2 NELFB PCBP2 EDC4 RAB12 HADHA AP1M2 FARP2 FKBP4 RAB5A LAMA3 BDH1 ABCE1 KRT23 POLRMT TMEM214 WDR37 BYSL UBR5 VARS1 JUP NIPSNAP2 NIFK PGAM5 RPS27A DRG1 NOC4L VDAC2 CTNND1 SMTN KRT1 COPE CCT8 PRICKLE2 EPCAM HDAC10 SLC27A4 ITGB1 PLOD3 EIF4G1 ADAM10 PSMD2 ABCD1 PSMD14 CNOT1 STOML2 ATP5PO H2BC13 KRT35 DPYSL3 GFPT1 DES MET LPIN1 MACC1 RAB3GAP2 EIF3A MAP2K3 CDK5RAP3 BRAT1 PIGX AKAP1 TOR1AIP2 PSMD3 PA2G4 RPS3A RRBP1 ACTN1 SNRNP200 INTS2 PTCD3 DPM1 XRN2 RANBP9 SSR4 SLC16A1 UTP20 CNOT3 MARCHF7 OXA1L ACTA2 MTA2 SLC25A6 SLC25A16 TLN1 DDX18 RPL23 C1QBP PRKAR2A NUFIP1 ELP3 PPP1R15B NOP56 EPHA2 LBR SLC25A15 COPA SLC25A13 RPL8 RAB6A SRSF6 RACK1 TRIM25 RPL6 EIF3I EFTUD2 AGK MVP RPL28 CAPN5 EMC7 GPN3 SERPINC1 GNB2 MYADM UNC45A CCT6A GLT8D1 PLEKHG1 EIF2B5 OAS1 FUBP3 UMPS LBHD1 SDF4 IGF2BP2 TPM4 PMPCA RAD51 BSG ALG5 SEC61A1 DCTN1 LAMC2 MCM3 C2CD2 RPS21 SND1 CAST CAPG ARHGEF28 THBS1 DYNC1I2 PRMT5 SPICE1 POR NCSTN SCFD1 CSNK1A1 PRPF19 MRPL18 NT5C1B PSMD7 ATP2B1 CYP51A1 MRPS7 PAK1IP1 DARS1 EXOSC9 BAG3 AAR2 EEF1G ZC3HAV1 STK38L RPS28 KRT75 NUP188 HAGH CTSZ TCP1 RAB7A M6PR USP10 PPP4R3B MOGS CHTF18 LSR NR3C1 CTNNA2 NDUFAF1 KRT32 DYRK1B KRT83 SRRM2 ITGB4 MED23 NAA25 RIOX2 CDH17 SLC25A18 KRT9 RICTOR COQ8B NDUFA10 WDR26 RPL17-C18orf32 MRPS18B WNK1 AP2B1 FASTKD1 PDHA1 RIOK1 GALNT2 SKIC2 MTHFD1 CYP1A1 TOMM40 DIMT1 ITGA3 TCF25 RANBP10 TIMM21 AHSA1 VARS2 ERLIN2 C1GALT1 PRPF6 ATP6V1A FMR1 CTNNB1 SMC4 HSDL2 RPL13A KRT84 IPO4 TRAP1 UBE2O PSME3 PHB2 FBLN1 MRPL3 RPL12 RAB11B PSMA3 EEF1D SCRIB PGK1 ACACA ARMC10 COPG1 RCN1 KRT2 ACAD9 GRAMD2B ELP1 ATP1B1 MKLN1 STAT1 CAD ATP1A4 TBL2 RSL1D1 SPART SCARB1 GRSF1 SLC25A1 SNRNP70 RUSF1 NAMPT ALYREF P3H4 LETM1 SLC20A1 SART3 ARFGEF1 ATP6V1B1 RPL27 GEMIN4 PABPC4 UBR4 MROH1 KCMF1 PYM1 DGKA PPL PSMC2 ANXA2 CANX LAMC1 PMPCB NDRG1 MDN1 GPATCH4 ACTR2 AP3B1 EML4 ANXA1 KARS1 SCD PPP1CB P4HA2 DNAJB6 DHX37 CCAR2 NUDC AFG2A RELL1 SRSF1 SNAP29 YTHDC2 PSMD1 FAM193A WDR18 ATP6V0A1 RAP1A RPS27L PON2 HNRNPR CLPB MRPL1 SCP2 NAPA HEATR1 PSMA7 RBM28 HMMR CDCP1 GNL3 TRAF7 STRAP MIOS RALA RBM14 ANKRD17 FHL2 MTOR CNOT12 PREB NUP107 FKBP11 RETSAT ABCB10 ATP2A2 TPR ACADVL TWF1 HUWE1 KIRREL1 MYH9 SEC11A SRPK2 UCHL5 ANKRD28 HYOU1 RBMX HNRNPM CDC45 NONO FAT1 TCERG1 EXOC2 LPCAT3 ACLY USP9X TRABD RAB2A CDC5L MTX1 CDC42EP1 ENDOD1 SLC25A11 ANKHD1 SPATS2L ATL3 DSG2 PPP2R1B ANKZF1 SPOUT1 EPHA1 RPS18 FXR2 RRP12 NAP1L1 SRPX2 ACOT13 KIF1C EBNA1BP2 LRRFIP1 AKAP12 AFG2B KRT36 SLC45A4 COG8 YWHAE NCBP1 PSMA5 NPM1 RPL24 LRRC59 KPNA2 CD9 MFN1 POLR2A EXOC4 AATF ECPAS NCLN MGAT4B MIMS1 DDX51 SPTAN1 VAMP7 ABCF1 GOLGB1 ATP6V0D1 ITGAV PPP2R1A DSP RNH1 FRMD4B SEPTIN9 EIF2S2 EMC1 EIF2B2 MMS19 TUBA4A DDX3X YBX3 OSBPL3 PVR ERLEC1 NOM1 ACTB CKAP4 DHRS13 ALDH3A2 GTF2I SLC4A7 PELP1 TUBB4A PSMF1 SPTLC3 RPS12 AGO2 PLRG1 SDF2 DYNC1LI2 PSMD9 OPA1 EIF2AK3 SERPINB6 POLR2C CNP MCM7 L1CAM CORO1C AP2A1 WDR45 GEN1 ATP5F1D RELA RCBTB1 TTK UBA1 PSMB4 LRPPRC TPM1 CDK1 SLC38A10 UQCRC2 KPNB1 RIPK3 ABR GGCX FUS PPP2R3A PLPP6 RUVBL1 ZC3H8 LDLR SQLE SRSF2 PLIN3 YWHAQ KTN1 RBM10 ANK3 LIPE H2AZ2 CDKN2AIP DNAJB11 SENP3 MIA3 HIP1R RPS23 CYP1B1 CYB5A DDX17 PSMA1 RPL22 PEX11B PRMT1 AUP1 MAP7 SIRT5 HNRNPAB RAD21 FLNA CDKAL1 PPP6R1 NDUFS8 KRT33B XPO7 PRPF3 MLST8 QPCTL APMAP FAR2 PPP2CA TUFM EZR ATP5MF PSMB1 DNAJA3 AIMP2 RPL18A PPFIBP1 GADD45GIP1 P4HA1 MRPS15 NOB1 KRT3 RPL35 IQGAP3 EIF2B3 HSPD1 PSMB5 UQCRFS1 NRP2 ARL8B TSPAN8 ATP5PB SF3B1 DHRS7B EXOC6B DSG3 GARIN1B TMX3 YWHAB STRBP MYOF F3 LTN1 HNRNPH3 ALDH18A1 LAD1 MT-CO2 VIM PCDH1 TMPO TTC5 MSH6 RPL26 RPS8 RPL32 TMED9 DDX47 KRT27 RRM2 GLIS1 YBX1 DBN1 NUP133 CSE1L NOL9 CD44 STK4 CDC73 NPEPPS PHB1 MINK1 CNOT2 RPL15 ITPR3 SEC24C STAU2 HEATR6 HDAC6 CNOT9 EIF2A HCFC1 RPS27 SAMM50 NUP214 HSP90B1 RPUSD4 NSDHL VPS52 TMCO1 KRT31 PRDX1 TFRC CDC42BPG EEF1B2 PYGM GEMIN5 GALNT1 PSMD11 ATP6AP1 RAD23B DDOST EFHD2 STXBP3 TRIP13 NDUFA9 IPO9 PSMD12 RPL30 KRT10 GHITM UTRN LARS1 MRPL43 CSDE1 LMNA MYO19 RAB14 SACK1F RPL18 FDFT1 SPATS2 RECQL SEPTIN7 PCYOX1 NCAPH HSD17B10 EIF3B RPS13 COMT SRPK1 RAB8A TIAM1 MX1 PEX5 RBM4B PPM1G CDC37 EXOG TMED2 PKMYT1 MARS1 FLNB NUCLEOLIN TKT PRUNE1 RBBP4 MAST4 UBQLN1 LAMP1 PPAN ATP5F1A SEMA3C DYNC1H1 SORL1 DNAJC16 B3GAT3 FGFR2 SGPP1 COPG2 ACAD11 TYK2 PML MAP2K2 VAT1 EIF6 MSN ITPRID2 AIMP1 CISD2 MIA2 TMEM126B CCDC47 PIK3R4 RALY HSPA8 LMAN2 NCAPD2 OSBPL11 MTHFD1L H2AC12 NUP153 HSPH1 ODR4 RFC2 SLC25A12 FAM3C ERGIC1 LSG1 KRT18 HNRNPU TBC1D5 GNL3L ATP1A1 TNPO1 CHST14 GTPBP4 G3BP2 UBAP2 DCAF1 HSP90AA1 DDX5 MRPS27 RPL11 EPHB2 CAMK2D DDX6 EIF4G2 TXNIP LUC7L SACK1H ATP13A1 PSMB6 VPS16 FAU DGKE MAP1S LONP1 ANKRD52 RBBP7 RPL34 VCP HJURP DDX55 RBM27 SUN2 ELL PRKAR1A ARFIP2 STUB1 CYB5R1 MADD STT3B EXOC7 CKAP5 VPS13C DOCK7 XRCC5 SERPINH1 TUBB2B MRPS23 TM9SF2 KRT86 ARF3 PSMD4 NOL10 STRN3 DDX1 DICER1 GNA11 SFPQ MASTL PCID2 PRXL2A PTBP1 VAPB CHCHD3 H4C7 YWHAG SRP72 VWA8 LARP4B HADHB USP5 CTTNBP2NL SRPRA EHD4 MRPL19 GOLGA2 CNOT10 TPD52L2 VASP GNAI3 SRPRB SRSF5 PLIN2 UBAP2L GOLGA5 COG4 HSPA5 ATP2C2 LYAR RPS7 PABPC1 STOM ANO6 CYFIP1 CHP1 MARK2 TM9SF3 NOP16 TGM1 EIF3G SDHB LNPK DLAT WDR48 STIP1 CAPRIN1 PRKAA1 MACF1 RPL7 CELF1 ERLIN1 FASTKD4 SPCS2 YTHDF2 YWHAH PSMA6 NCAPG RPS11 GK PSMC3 TOMM70 MCM2 TPP1 ITGB3 NUP93 MRPS26 GCN1 EIF3E PITRM1 RPS4X SPTLC1 XRN1 TUBGCP3 DNAJC9 PUM1 SLC25A5 STX7 HSD17B12 RPS20 RAB13 VPS13A PSMD8 IDE NECTIN2 RAF1 RRAS2 AKAP13 ARMC8 HSPA4 NUFIP2 HMOX2 PSMD13 FUBP1 KRT33A CPT2 SHROOM4 MOV10 SKP1 HDLBP RBM19 PTGFRN HELZ2 SNRPD2 ACSL4 PCYT1A WDR36 RUVBL2 RPS24 AKAP8 GPD2 INTS7 NBAS XPO1 DAP3 MC5R TMEM165 SPTY2D1 HNRNPH2 ELAVL1 CAND1 BCS1L SMC1A EIF3L LAMB1 FXR1 VANGL1 SUCLA2 FAM111B G3BP1 TMED4 DNAJC7 DDX56 SGTA PISD DYNC1LI1 SERINC1 GARS1 KLC1 KRT38 MRPS31 UTP14A ZGPAT YARS1 RBM44 RARS2 EIF2S1 NEMF LAMP2 POLR1B MRPS5 CLPTM1 RPL10A PWP1 NDUFS1 ITGA2 NSF IPO5 TMT1A TARBP2 DNAJB2 MAEA HOOK2 BAG5 UPF1 PYCR1 TOP1 AHR SFXN1 RAB43 POLD1 DDX21 WDR62 ATP2B4 HNRNPC IQGAP1 EIF4A3 PES1 OTUD4 NUP50 AP2A2 DHX30 MAN1A2 FAM120A EMD MAGED2 ATP6AP2 RAB5B PEX26 HNRNPL VBP1 LARP7 HNRNPH1 RPL31 COXFA4 STX6 STRN EXOC8 OBI1 SF3B2 MAP3K5 PDS5B EIF3D ACSL6 RAB10 IARS1 RHOA CPD RPSA PRRC2A ITGA1 WIZ CDC42BPA EIF3H FAF2 MRPL44 SEPTIN2 NOP58 ARHGEF2 PLEC PKP3 SRSF4 SFN AHNAK SLC2A1 ERMP1 POLR1C MSH2 MTDH COG6 ASAH1 HMOX1 PLXNA1 DHX15 TFPT ZKSCAN1 MGAT2 PDLIM5 DDX39A CYC1 PFKP CHPF DPP7 VMP1 PSMC4 IMMT TRAPPC3 PPP2R2A TONSL MCU RAB11FIP1 STX5 CLU SQOR HNRNPA1 TOR1AIP1 CNNM4 RAB18 NOP2 HSD17B4 CD63 SMC3 ZFR CDK6 CLTC SEC16A EHD1 RPS3 ZNFX1 P4HB KRT14 ADRM1 HECTD1 ARHGEF40 DDX19A IGF2BP3 PKM GPS1 CAPN2 EWSR1 GCC2 RARS1 VCL SRSF7 TSG101 COX4I1 PTK7 YTHDF1 TRIM56 LSS PLEKHA5 TECR DHX9 ZW10 RRP1B NNT KNTC1 MYL6 UBXN4 ESRP1 ETFDH CORO1B SCAMP3 FLT1 MLF2 KRT34 LARP1 BAX UPF3B DNAJB12 CTNNA1 KRT85 KIF5B CCT2 GALNT3 MRPL28 MRPL37 LRRFIP2 FASN WDR46 COPB2 HNRNPUL2 RSU1 SYNCRIP PNPLA6 RPS15A CD79A CTSD RFC5 PEX1 EIF3C RPLP0 RCN2 NAP1L4 EPPK1 RAB25 RPL3 RRP8 SEC13 PURA EXOSC10 DDX20 ZNF281 SLC1A5 ACSL1 NVL TARDBP MTREX EXOC3 RTCB TUBGCP2 TGOLN2 IMPDH2 CAT AGPS RIC8B NOP14 ELOC SEC23IP TMX2 MAD2L1 ALB ABCD3 HNRNPK DHRS9 CLINT1 SPTBN1 POP1 SH3GLB1 TMEM33 PACS1 RBM47 SCO1 COPB1 NDUFA5 PKP2 YARS2 CEP78 CDIPT NDUFS2 FASTKD2 LLGL2 SPR SF3B3 RPS25 CRKL HSPA2 RAB1B RTP4 RAN NOC2L NEK9 WDR11 PFAS RTKN DOCK5 CLASP1 PRPF31 PPP6C SRSF3 F11R RPN2 ZNF629 ASCC3 FANCI FKBP10 AP1B1 LRRC8A AP2M1 SLC25A19 MTCL1 MAP4 LMAN1 FIP1L1 TRIP12 DHRS7 RIOX1 HACL2 GLG1 SDC4 MYH7 ERBB2 SUCLG2 AHSG GALK1 ALS2CL MRPS35 PTPN14 RPS6 ATAD1 OGT ILF2 KLC2 PBXIP1 SDHA CDH1 MYBBP1A TMX1 GAPDH TIMM44 RPL9 VPS35 MST1R RPL35A ERGIC2 MAP7D1 SART1 DNAJA1 POGK ATP1B3 NAT10 KRT80 ESYT2 ILK MAT2A TTC13 EIF5B LMNB1 HDAC2 RPS17 CEP170 IRF3 FANCD2 RAB3A RANBP2 SEC62 HSPB1 ESYT1 PDHB EIF2B4 LAS1L RTN4 HP1BP3 SMARCA5 UQCRC1 CLPX G6PD PRPF8 HSPA1L CCT5 RFC4 SEC22B SRP68 EXOC5 MON2 EPRS1 ZWILCH COL17A1 LDHA SCCPDH UFL1 BPNT1 EXOC1 ALDOA ITGA6 MBOAT7 ASPH ADGRE5 RTRAF RAB5C GNAI2 IGF2R VPS18 ICAM1 SSR1 MRPS9 BAZ1A KIF2C DCAF8 NPTN VAPA EIF4A2 RPS26 RPL27A HSPBP1 HM13 DSC1 FAR1 ESRP2 METTL16 IPO13 EXD2 LAMB3 RAB21 RPL7A RRP1 STAU1 PDS5A SMG7 RPS10 NCAPD3 TUBB4B DDB1 TM9SF4 YIF1A RDH11 ATXN10 HK1 SNRPB SRP54 ATP2C1 DGAT1

Column: joces-137-261705-TableS1.xlsx-Table-Gene
Genes (5): MYH9 SEPTIN9 SEPTIN7 SEPTIN2 CDC42EP1
